Paper: PMC7750408
Gene lists read by software from the paper's tables and supplementary files (Rummagene). Names were converted to human gene symbols, whatever the organism studied; row order is not kept.

Column: main.nxml--Gene
Caption: was determined with SYBR® green I (Sensimix™ No-ROX kit, Bioline) using specific primer pairs (**Table 1**)  List of primer sequencesKLF2KLF4GNECMASSLC35A1NEU1Reference genesACTBB2MRPL13ASDHATBP
Genes (11): ACTB SDHA SLC35A1 B2M NEU1 TBP CMAS KLF2 GNE RPL13A KLF4
